Paper: PMC5062931 (part 5 of 5)
Source: Rummagene, which extracts columns of genes from supplementary tables. Genes are given as human symbols even where the study used another organism, and not in the table's order.

Column: 13148_2016_274_MOESM7_ESM.xls-Additional_file_7D-Unnamed_4
Genes (719): TNFSF18, GOLGA7B, BCR, HNRNPD, PDE10A, G6PC1, HSPA4, SOD1, ODC1, RUNX1, THAP4, TIPE3, HOOK2, FOXP1, PAWR, ANKEF1, CA4, MEIS1, DSEL, TTC9, CHODL, PAXIP1, JRKL, SKIL, MCTP2, ZNF91, PTGS2, FOXA2, RCAN3, CYRIB, DYNC1LI2, TAS2R1, ADAMTS17, INF2, C2CD4C, RIPOR2, RC3H1, SF1, LAIR1, AMMECR1L, NUDT11, TMEM200C, PSD3, PWWP2B, THRB, PATJ, DLX3, CYP4A22, C1orf174, EEF2KMT, ADAM20, BDH1, TRAF3, CTCF, CLMN, TSPAN7, CROT, SRL, SP9, C10orf90, HPGD, BOLA2, POU3F1, GREB1L, YWHAQ, AP3B2, INO80C, TMEM260, NRG1, SMIM11, MYL12B, IRAG2, TEAD2, KAT6B, OXR1, SEZ6L, RAI1, GREM1, SCMH1, EOMES, FOSL2, RUNX3, OSBPL8, FAM163A, GOT2, IQCH, MGAT4C, PTCD2, PRICKLE2, ANKRD11, NUP50, LONRF1, SLITRK3, ERCC4, HYCC1, BMPR1B, INPP4B, FHIP1A, SCAF4, FRMD8, ERRFI1, PKP4, SAXO6, MAFB, DPH6, SHISA9, GABPB1, PELI2, SIX2, FGF14, DISP1, NDRG4, DYTN, LY6E, ATP5IF1, ANTXRL, CD200, CLDN11, TULP4, REL, LAMA3, RHOJ, RALY, RSL1D1, TUT4, CDX2, ANO3, CASP3, SMAD5, ADAM21, CFLAR, C18orf21, GIMAP8, CENPC, BRINP3, ZSCAN5A, MGAT5B, RASAL2, PITPNM2, RAB2A, TMEM72, ANXA8L1, GTF2F1, GMDS, ELFN1, BHLHE23, PRKD3, DSC3, RFX8, CACNA1E, WNT11, USP46, BMI1, ECI2, SNTG1, IRF2, ACTL8, SMIM21, C16orf95, FOXD4L3, SLC2A1, MGA, ATP2B1, RERE, MIPOL1, CFAP54, AHI1, PCTP, PRKCQ, RIC3, NPIPB11, FGD5, SLC16A9, SYT7, EPM2A, AASDH, PTPRE, ZNF573, CTC1, GNAO1, MGST3, TTLL10, CAV1, COL25A1, ATP6V1C2, TGIF1, FRS2, FGGY, ZNF648, LHX8, PFKP, TNFRSF14, BMP7, C15orf61, PDE4D, RGS8, CTH, MSX1, GJA5, PSMG3, SOCS3, PDGFA, SMC2, REM1, ABHD2, MSRB3, PLB1, RUBCN, NPY4R, CPEB2, ZNF506, NFIL3, SOX21, SLC4A3, KLK1, MAS1L, BANP, RGS6, ZCCHC14, PXDN, CTXN2, JUN, UBE2J2, ARHGAP26, MED26, ALPG, PAG1, SCIMP, RIMKLB, RDH14, ATF3, CRISPLD2, LZTS1, OSBP, ATF7IP2, ING2, MYEOV, CYP7B1, HRH4, TMEM252, RGPD4, SSTR5, FOXL2, STXBP4, ITGB1, TMEM212, GNB5, ZNF98, SUCLG2, DKK2, OR4F29, IL12B, ACTRT3, SESTD1, P2RY1, CEP170B, EZHIP, TNFRSF13C, LCAT, NBPF1, SPOCK2, ANKRD34C, CDH18, TLE1, ZNF706, NAALADL2, ETNK1, MYADM, ONECUT3, TVP23B, AFDN, CLIC6, EN2, HAND1, GALNT16, FOXF1, GOT1, ZNF772, NLRP5, AIFM3, NTSR1, ALOX15B, PPP1R12A, IKZF2, UPK3B, CRYM, TET3, LRATD1, LEPROTL1, HNRNPU, GLG1, NRIP1, SEPTIN7, AP1G1, ZNF536, NBPF11, GPHN, NUFIP1, TFAP2A, GGTLC3, PDE9A, FAM20A, OR2F1, SCD5, CFAP69, TRMT44, CBX4, CCT8L2, VN1R4, CBFA2T3, PRKACB, TK2, GLI2, COQ7, SLFN12, CHMP6, ELAVL2, KDM2B, KLF11, HOXA13, HLF, ARID1B, MREG, ARFGEF1, TEX36, KBTBD11, TENT4A, SOX14, LYPLAL1, SMIM7, IER5, ACOX3, PRAMEF9, STARD13, HDAC7, MUC20, LRIG2, EHD2, SMIM2, IRX5, CCDC181, EXD2, RALBP1, SSH1, ZNF667, YTHDF3, ZBTB18, NOM1, GATA3, AUTS2, FRG2C, GBE1, PRKD1, PRTFDC1, CDH15, NBPF6, FIG4, BBS7, CDH22, NBPF12, KLHL7, SMARCAD1, NUAK1, CCDC85A, RIPK2, ANKRD18B, GRM7, LEKR1, CLEC2A, UQCRFS1, TRIM72, EQTN, TPST1, CFAP46, ZBTB20, GPR19, CHRM3, RNF11, KCNU1, LRRC8D, BOD1L2, PLEKHM2, ZNF730, DEFB1, PLCL1, JAKMIP1, KCNMB2, ZNF385D, SPRED2, ZFAND5, BMF, GALNT9, ZNF30, URM1, COLEC12, GCLC, CCNG2, GAS6, FGFRL1, SMIM14, PCDH10, SMAD3, SMIM19, ESRRB, DDX53, EMC10, VASH1, LRRC32, SYNE3, QKI, RTN3, FLCN, TMC5, OR4F16, P2RX2, TRAM2, ARHGAP29, GLIS2, NOX4, HLCS, SLC47A1, ATXN1, FAM193B, LMCD1, LPP, MIS18A, RPLP1, MAP1LC3B2, MAP2K5, TCIM, TOMM20, SCN4A, AFTPH, ADRA2C, SPAG16, DUSP26, ST3GAL1, PELI1, ROCK2, DUSP2, NOAZFP, MYOM2, SEMA5A, PHOX2B, EVX1, FOXD4, ZBTB21, RNFT1, ITGBL1, CLEC12A, PSMD7, OTX2, SLC35F5, OR5P2, SIX1, PLCG2, USP27X, FAR2, NPC2, CIMIP5, BICRA, LARP6, HOXC4, ZNF511, VPS26C, GRAPL, TMEM108, PIK3CA, EPCAM, LSAMP, TBK1, SLC12A2, PDE7A, BCL7A, POFUT3, TBC1D7, MRPS30, ZNF44, RHEX, C21orf91, NRXN1, ITPR1, IZUMO3, HOXC12, PTPRD, HS3ST3B1, SLX1B, FOXD1, TEK, SBK1, TPBGL, MYO5C, DIO3, ARHGAP22, HEY1, LMNB1, DNMT3A, ZNF251, POTEC, SLITRK5, APOB, MAL2, MRPS23, CXXC5, IKZF3, CWC27, PPM1K, RPL34, NEK2, GDNF, SERPINB9, CADM1, FAM131B, PLEKHM3, HOXA7, BLK, POLD3, LEMD1, SALL3, PPP2R1B, ACAN, RAB30, FAIM2, RAP1A, BDP1, IGSF21, FZD4, C1QTNF9, PRXL2A, ARHGAP28, ANKRD66, PPP1R13B, GDA, ERAL1, EPB41L1, GULP1, RRM2, CLNK, IRX2, RPSA2, OR5P3, ERC1, SCN8A, EBLN1, DLL1, INSIG1, ZNF804B, TMEM202, FEV, ARRDC4, OSTM1, SLC25A6, ACYP2, EPHA5, RSBN1L, CYB561, WWOX, AUH, CHSY1, NRP1, CCNF, METRNL, SLC39A10, MYC, SIX3, NOMO2, ZFP64, CCDC85C, BASP1, OSR2, SSBP3, NKX3-2, PTPRU, SLC44A3, TNRC18, FCHO2, JARID2, CFAP126, SNX19, TENM4, SAMD5, MYO1B, CCDC54, RAI14, SAMD11, SP3, ZNF584, CTDP1, ARL4D, SEPTIN9, OR14I1, TOB2, NFAM1, CBLL2, PBX3, NUDT8, LIPT2, CYP4Z1, CHST2, TMEM250, CNTN4, IFITM3, ID3, MPPED1, LEP, METRN, QSOX2, RUMY1, ODAD2, APBB1IP, APP, GDF7, RARB, SV2C, MEF2D, ARIH1, KCND3, SLC49A4, SLC12A1, CAND2, GPR176, LGALS14, AKR1B1, MICAL3, SPDYA, HOXC6, MALT1, FAF1, MID1IP1, SP6, PRSS12, DMAC1, HOXB7, C7orf25, HOXB13, CRYZ, MMS22L, LINGO1, NKD2, ZMAT4, NYAP2, TP53TG3C, ACTR3, SLC45A4, SULT1A4, UMPS, NDNF, TNFRSF13B, VIRMA, WWC2, ATP10A, ZNF816, FRG1, LYN, SRP14, RRS1, HYLS1, SLC30A6, POU3F4, FAM110B, SLC12A4, ZNF503, CSF3, SOX8, TESC, CCDC63, SLC35C1, ZNF737, ANXA6, C17orf75, VRK1, PTN, SLC20A1, DUSP5, ITGAE, EPAS1, NETO1, FOXD3, ERBIN, DLX2, SLC39A11, OOSP2, ADAMTS12, MPPE1, MAP3K2, XKR6, GATA6, ARID2, CYP19A1, ZIM2, SLC25A39, RASGEF1B, UTS2R, CD37, PRRX1, PUS1, AKNA, ADAMTS6, VPS18, FGF22, FBXW4, CSGALNACT1, GAS1, GALC, ITPRIP, PRDM10, CLDN8, ISL2, GPALPP1, TTC27, PLAC1, SLCO2A1, GTF2IRD1, PKIA, GCNT4, TMEM178B, PITX2, BARX1, TRIM8
